Gene lists read by software from the paper's tables and supplementary files (Rummagene). Names were converted to human gene symbols, whatever the organism studied; row order is not kept.

Genes (13): SP4, SMARCA4, FAS, POU2AF1, IKZF4, ETV6, TSC22D3, PROCR, RIOX2, IRF8, EGR2, ZEB1, GATA3
Column: NIHMS442948-supplement-9.xls-Overlap_with_TF-Knockdown

Genes (273): ARID5A, CD70, CD5L, MAF, MED24, IL1RN, FOXP1, PCBP2, IL10, PHLDA1, RASGRP1, LAD1, KLF9, LSP1, CCL4, RBPJ, IL6ST, GRN, RUNX1, OAS2, TRIM24, TNFSF11, TRAF3, BMPR1A, STAT1, CASP3, CCR5, SMARCA4, STAT2, KLF6, CAND1, API5, GOLGA3, NCOA1, HIF1A, RPP14, FLI1, PRKD3, TGIF1, CCR8, JAK3, UBE3A, TNFRSF12A, VAV3, SLC6A6, DNTT, CD80, NFATC2, ACVR1B, LMNB1, PELI2, KLF10, CD4, ANXA4, CCR4, JUN, MXI1, MTA3, CD86, FIP1L1, NR3C1, STAT4, MBNL3, SULT2B1, SKI, TGFB3, IL12RB2, SAP30, PROCR, RFK, CXCL10, TNFSF9, FLNA, IL17RA, ITGB1, RAD51AP1, CCL1, TNFSF8, CD44, IL4R, VAX2, SGK1, KATNA1, SEMA4D, RORA, ID3, RORC, IL9, ABCG2, SMOX, UBIAD1, NFE2L2, SEMA7A, CEBPB, MAFF, ELK3, PRC1, GEM, ATF4, IL3, IL17F, IL7R, IL21, LGALS3BP, IKZF4, NKG7, EIF3E, FRMD4B, BCL11B, DDR1, CHD7, PML, TLE5, GFI1, CD24, MGLL, CD2, IL27RA, NOTCH1, CSNK1A1, TAL2, XBP1, IL12RB1, MYD88, TSC22D3, PLAGL1, CD9, ICOS, KLF7, GAP43, CMTM6, IRF9, SLC2A1, RAB33A, KAT6B, SERTAD1, ERRFI1, STAT5A, HIP1R, RUNX2, BMAL1, PRKCA, HSBP1, NOTCH2, CD74, XRCC5, PRNP, TRPS1, AQP3, SOCS3, CD247, IFIT1, IFITM2, SUFU, ARL5A, CASP1, LAMP2, PTPRJ, TBX21, TAP1, CXCR4, ID2, CSF2, ARMCX2, SERPINE2, IL4, TGFBR1, TIMP2, ITGA3, TRAT1, POU2AF1, FAS, IRF4, CXCR3, NFKBIE, FZD7, GATA3, TGFBR3, IL1R1, TGFB1, SMAD3, CD274, KLRD1, TMED7, IL17A, CCL20, KAT2B, GUSB, PSTPIP1, PSMB9, IL23R, IFNGR2, IRF7, IER3, BCL6, NFKBIZ, STAT5B, RIOX2, IL24, ETV6, SLAMF7, GJA1, GLIPR1, MKLN1, EMP1, IFI35, BCL2L11, TNFRSF25, RUNX3, B4GALT1, AHR, PLAC8, INHBA, IRF8, IL10RA, CD28, EGR2, IL2RA, ZBTB14, STARD10, KHDRBS1, IFIH1, TNFRSF13B, NAMPT, BATF, STAT6, ARHGEF3, PYCR1, IFNG, ZEB1, ERCC5, FOXM1, ACVR2A, CD83, DAXX, PMEPA1, CASP6, LITAF, RELA, FOXP3, STAT3, TMEM126A, CASP4, SPP1, ISG20, PRICKLE1, CCR6, IL2RB, PRDM1, CXCR5, REL, FOXO1, RXRA, CTSW, PLEKHF2, BCL3, EIF3H, SKAP2, FASLG, TRIM25, PRF1, NUDT4, MAP3K5, NCF1, DPP4, IL21R, TGM2, IRF1, ECI2, PDCD1LG2, CLCF1, LIF, LRRFIP1
Column: NIHMS442948-supplement-7.xls-Signature-Gene

Genes (77): IFNG, IL17A, HIF1A, IRF8, TNFSF8, RIOX2, CD5L, IL21R, IRF4, INHBA, CCR6, CASP4, GATA3, POU2AF1, IRF1, RORC, SOCS3, CD24, TGFBR1, MAF, ID2, STAT3, IL17RA, IL2, IL7R, MYC, RORA, TSC22D3, IL21, MAFF, KLRD1, ZFP36L1, AHR, ICOS, ID3, LIF, SMOX, CEBPB, PROCR, SKI, CSF2, LTA, CD80, NOTCH1, IL10, TNFRSF25, BATF, NFATC2, SGK1, STAT1, TGIF1, CCL4, ETV6, CLCF1, NFE2L2, REL, IL9, ITGA3, RBPJ, CCR5, KLF6, TRPS1, PSMB9, CXCR3, IL17F, CASP6, NUDT4, TBX21, EGR2, TRIM24, IL23R, SKAP2, FAS, STAT4, FOXP3, IL10RA, CCL20
Column: NIHMS442948-supplement-7.xls-10h_fold_change_PCR-Gene

Genes (224): ARL5A, PRF1, TRAF3, SEMA7A, RFK, LGALS3BP, STAT2, IRF7, STAT5A, KAT2B, IRF4, STAT6, SMOX, TRIM25, RAD51AP1, CD24, CASP3, MXI1, NCOA1, PLAGL1, AQP3, FAS, IL24, RUNX3, IRF8, BCL3, RORC, MYD88, PSTPIP1, ARMCX2, TNFSF9, CHD7, SKI, IL21R, IL6ST, EGR2, FRMD4B, CD274, IL17RA, FLNA, CCR6, ATF4, VAV3, SGK1, GLIPR1, STARD10, CASP6, IFI35, TNFRSF25, ACVR2A, GFI1, CCR8, BMAL1, CTSW, IRF1, ACVR1B, TAP1, TIMP2, BCL2L11, IKZF4, BCL11B, GJA1, FOXP1, GRN, FZD7, EMP1, CCR5, CCR4, DDR1, PLAC8, IFIH1, TBX21, GUSB, LIF, RELA, GEM, CXCR4, LAMP2, CD86, STAT4, NOTCH1, MAF, PELI2, DAXX, GATA3, MAP3K5, IL17F, HIF1A, IFNG, CD4, CCL20, SKAP2, CD5L, INHBA, SMAD3, TNFRSF13B, IL7R, TGIF1, ELK3, FOXP3, ERCC5, TGFBR3, SEMA4D, PMEPA1, LRRFIP1, IL12RB2, TRAT1, ITGA3, PRC1, SLAMF7, IL1R1, TNFSF8, IER3, ETV6, BATF, NFKBIZ, CASP1, LAD1, NFE2L2, KAT6B, HIP1R, TRPS1, CD44, CEBPB, ISG20, ARID5A, STAT3, PHLDA1, ABCG2, PRKD3, TRIM24, PROCR, NUDT4, TMEM126A, ARHGEF3, KATNA1, DPP4, CD28, CD247, ICOS, RPP14, CASP4, UBIAD1, IRF9, RUNX2, TGFBR1, PRNP, KLF9, OAS2, CD70, IL4, IL2RB, AHR, IL17A, LSP1, ZBTB14, NFATC2, PYCR1, STAT1, CLCF1, IFNGR2, PSMB9, CCL4, BMPR1A, SERTAD1, KLRD1, NFKBIE, IL9, TNFSF11, NR3C1, TGFB3, IL27RA, PRKCA, TNFRSF12A, XBP1, NKG7, IL2RA, SPP1, CXCR3, ERRFI1, IL23R, ID2, CMTM6, B4GALT1, VAX2, RASGRP1, ID3, BCL6, CD9, IL10RA, SOCS3, TSC22D3, SLC2A1, PLEKHF2, DNTT, FOXM1, IL1RN, RORA, CD74, NCF1, CSF2, CXCL10, FLI1, RIOX2, MAFF, NOTCH2, RAB33A, KLF6, ANXA4, REL, POU2AF1, LMNB1, RBPJ, IL21, TAL2, CD80, CXCR5, MBNL3, PML, PRICKLE1, IL4R, NAMPT, TGM2, IL10
Column: NIHMS442948-supplement-7.xls-48h_fold_change_nanostring-Gene

Genes (152): VAV1, JUN, ATF4, REL, BMAL1, FOSL2, KLF6, CDYL, IRF3, RORA, ZFP36L2, STAT3, KLF9, SMAD4, ZNRF1, CHMP1B, NFATC4, RNF11, GFI1, TLE1, TRIM24, ID2, CEBPB, RXRA, STAT6, RUNX3, STAT5A, NFKBIA, UTF1, ZBTB14, TSC22D3, FOXO3, IRF7, BCL11B, ID3, PHF13, FOXO1, SIRT2, SUZ12, JMJD1C, NFKB1, NFATC1, UBE2B, SMAD3, LRRFIP1, TGIF1, CBX4, RELA, SKI, NR4A1, BCL6, PRDM1, ZEB1, TLE5, MBNL3, IKZF4, MAF, ZFP36L1, CREB3L2, ETV6, STAT4, HIF1A, CERS4, NR3C1, FLI1, KAT2B, BCL3, PLAGL1, NCOA1, EGR1, STAT2, HCLS1, IRF9, SATB1, CIC, GATAD2B, SP4, EOMES, NOTCH1, CREB1, IRF4, DAXX, ETS1, FOXJ2, ELK3, ZFP62, POU2AF1, NRL, MXI1, KLF10, SMAD7, MTA3, NFATC3, RARA, GATA3, RORC, XBP1, JUNB, ASXL1, ETS2, ATF3, PML, TBX21, SMARCA4, MAFB, CHD7, BATF3, KAT6B, SMOX, DDIT3, FOXP3, ELL2, SERTAD1, AHR, MAFF, CREM, HMGB2, NFATC2, NFE2L2, ID1, KLF7, VDR, ARID3A, ARNT, TSC22D4, RUNX2, SS18, MYC, NOTCH2, IRF8, ZNRF2, TP53, JARID2, SAP30, IRF2, ARID5A, STAT1, RBPJ, RIOX2, MEN1, SKIL, SMAD2, GTF3C5, IRF1, E2F8, VAX2, EGR2, RUNX1, BATF, STAT5B, FUS, TRPS1
Column: NIHMS442948-supplement-6.xls-Transcription_regulators-Gene
Caption: Knockdown of Pou2af1 (OBF1) strongly decreases the expression of Th1**7**

Genes (57): CCR5, CXCR5, IL2RA, BMPR1A, IL23R, CXCR4, IRAK1BP1, IL17RB, IL2RB, IL10RB, IL6R, IL4R, CCR6, IL7R, KLRD1, IL13RA2, FAS, PLAUR, IL12RB1, ACVR1B, PROCR, IL21R, TLR1, TNFRSF13B, IL15RA, ACVR2A, IL18R1, TRAF3, IL1R1, IL2RG, CCR4, IFNGR1, IRAK1, MYD88, IL1RN, ITGA3, IL27RA, IL12RB2, IL13RA1, IL6ST, SIGIRR, TNFRSF1A, TNFRSF8, PVR, PTPRJ, CCR8, IL10RA, CXCR3, IL1R2, IL17RC, IL17RE, IL17RA, IL9R, DDR1, IL17RD, IRAK4, TNFRSF12A
Column: NIHMS442948-supplement-6.xls-Receptors-Gene
Caption: Knockdown of Pou2af1 (OBF1) strongly decreases the expression of Th1**7**

Genes (32): ELK3, CCR5, MYD88, SKI, ITGA3, NOTCH1, SMAD4, ZBTB14, TRIM24, IL17RA, SMOX, NCOA1, LRRFIP1, UBE2B, ZFP36L1, PML, XBP1, VAX2, IL7R, JUNB, BMAL1, TRPS1, GATA3, ETS2, MYC, IL6ST, RUNX1, CCR6, POU2AF1, PROCR, IRF4, EGR1
Column: NIHMS442948-supplement-8.xls-siRNA_List-Gene_Symbol

Genes (53): TRIM24, IRF2, ID2, NFIL3, NR3C1, CITED2, SP4, NCOA3, CREB1, RUNX1, JUN, PHF21A, LEF1, EGR1, REL, SMAD2, CBFB, IRF4, SAP18, LRRFIP1, SMARCA4, IRF9, STAT4, FOXO1, NFKB1, ZBTB14, GATA3, ETS2, STAT1, SP100, BCL11B, IRF7, EZH1, IRF3, RELA, TLE5, TP53, MAX, IFI35, SATB1, FLI1, NMI, IRF1, STAT3, EGR2, TFEB, ETS1, STAT2, STAT6, HIF1A, CHD7, STAT5B, BATF
Column: NIHMS442948-supplement-5.xls-Early-TF

Genes (464): UTF1, MKNK2, OGFR, FLOT1, STAT2, PARP12, PYCARD, STAT1, PLEKHO1, AGFG1, IFIT2, BLCAP, IRF7, PLSCR1, DCLRE1A, KLRD1, POU2AF1, PHLDB1, RNF123, BIN1, PML, SLC30A4, MLLT6, NT5C3B, FLT3LG, CCDC117, HIF1A, SH2D3C, PAK1IP1, ME2, TACC2, ILF3, PVR, KDM2B, IGFBP4, CXCR4, EVI2A, SULT2B1, IRF6, SMOX, IER5, IVD, TNFAIP3, IL3, DAPP1, TNIP2, CD274, EGLN3, PRNP, JMJD6, NAMPT, KLHDC2, ZBP1, IL17RA, MTA3, IL2, FNDC3A, HK2, RNF149, GATB, SYPL1, NFE2L2, STK4, TNFSF11, CALM2, AKAP12, SERPINB9, PRKCQ, TTC28, SOCS3, ZFP1, MLEC, DUSP16, MAPK3, ATP10A, SLK, DAZAP2, KLF6, PTGER4, NOTCH1, PITPNM1, MMD, BAG3, ANP32A, TAPBP, CD3G, MBOAT1, GCC1, SAMSN1, PDCD4, MYO6, CD24, CHMP1B, BCL3, NUDT4, KLHL5, SGK1, PYHIN1, OXCT1, LGALS7, FES, PGAP2, ITGB3BP, EMP3, PTTG1IP, SEMA7A, TSC22D3, EIF1AY, TRPS1, GBP3, TRIB1, TRIB2, ERCC5, JMJD1C, EEIG1, IRF1, ADH1A, ELL2, SIAH1, IFI35, RNASEL, NSG2, IQGAP2, THAP4, PTP4A1, PRICKLE1, LBP, PMEPA1, OAS3, CCL1, TRIM25, CELF2, RCSD1, LSP1, VIM, SASH3, TTC39B, ENO3, PSTPIP1, ZNF568, PRDM1, MCOLN2, BPGM, LGALS3BP, PTPN1, ERAP1, TEC, ACP5, CD200, IGF2BP3, ACSL4, MCM4, PIM2, NR4A2, MGST2, SLC66A3, FLNA, SPIN4, CISH, ELK3, PGRMC1, ISG20, ELOVL6, PDE7A, TRAF5, GEM, HVCN1, TSPAN5, UGCG, YWHAB, BBX, LAD1, SEPTIN6, NOC4L, HPCAL1, SYNE2, TXNDC16, JAK3, HDDC2, FOXO1, SMC4, CXCR5, SOCS1, TSPO, LTA, TXNL1, IL2RA, ATM, CSRP1, PIK3R1, RGS1, EMP1, RILPL2, LITAF, BCL2L11, FURIN, DNAJC15, NBN, IRF8, PNPT1, DZIP1, PTEN, RASSF2, RIPK1, MCL1, IRF4, IL15RA, NIPA2, GCH1, RAPGEF6, LIF, SH3KBP1, GSN, AAK1, PIM1, COX20, PADI2, STK38, PHLDA1, ID1, ANTXR2, RNFT1, LAG3, IRF9, SFI1, SURF4, TIAM1, CD28, DNAAF4, TNFRSF9, H1-2, ATL3, APOBEC1, ACOT2, LRIG1, UBLCP1, NCOA1, CD160, ARRB1, SLC39A1, TXNRD1, RAB29, ASAP1, GBP2, SPSB1, MYB, SP110, CDK16, CALCRL, CCR5, IL2RB, GOLM1, HOOK2, AKNA, RTP4, PIP4K2A, MRPL52, CXCL10, FXYD5, PKP3, NMT2, CTSB, LGALS9, FLI1, RRAS2, FKBP1A, ECM1, SLCO3A1, CASP8, TIPE1, ARHGEF3, DUSP10, REL, WWP1, AREG, MARCKSL1, ADCY7, REEP5, NPC1, SIDT1, PDCD1LG2, PHKB, CORO1B, PHIP, IFNG, SKI, SIK1, GGT5, CCS, EOMES, AHCYL2, GATAD2B, TLE5, PPA1, PTS, CITED2, CXCR3, GSTM1, GLIPR2, CASP4, COTL1, TMC6, CDYL, CRIP1, SWAP70, CDC42EP3, VMP1, DCPS, GBP6, PLEC, PARP14, DUSP2, PHLPP1, CD4, FAM111A, GADD45A, RGS16, CCL4, ORAI1, TNFRSF12A, BCL11B, SEMA4A, MYD88, SESN2, ETV6, RGS2, ARHGEF10, LAMP2, LAP3, ERC1, ESYT1, TRIM21, PSMG4, PPP2R5A, TXNDC17, TIMM8B, GALNT7, TNFSF9, LIPA, GM2A, SYTL2, BMP2K, TRIM34, ACAT1, EVI2B, BCL6, DUSP6, SLAMF7, ADAM9, SSBP3, CDK5R1, CDC25B, PKP4, CERS4, RAB18, SPHK1, TRAT1, FUT8, IL21, RANBP10, PDGFB, KLF10, MTSS1, JUN, ITIH5, CMTM7, ANKMY2, ID3, DCK, DUSP1, CAPNS1, METTL8, APLP2, MITD1, SAMHD1, CLDND1, STAT3, EHD3, UBIAD1, KLF9, ETHE1, HSD17B10, HLCS, ZFP36, TNK2, SRGN, DAXX, EIF2AK2, UIMC1, GPR65, NHERF1, RAP1GDS1, PPME1, FAS, PSMA4, DERL1, PSMA7, RASGRP1, IFIT1, ARID5A, LIPG, SH3BGRL3, ST8SIA4, BIRC3, ARRB2, P2RY14, ICAM1, RMDN3, LRRC59, SKAP2, TIPARP, XBP1, AHR, GALM, ETFB, SIT1, ZEB1, ZNRF2, ALCAM, ASNSD1, RBPMS2, TWSG1, CYTH1, GADD45G, TCF12, NDRG3, TOR1AIP2, PDE8A, SLC25A30, IKZF4, ERMP1, LY6S, TBX21, IRGM, PARP9, TRPV2, DUSP22, CD96, UBL4A, TRAM1, BATF, DGUOK, UBA7, IL6ST, SLC66A2, RNF114, HINT3, MAP3K8, TNFSF8, CKLF, GPR146, ITM2A, UBA1, PLAGL1, IFIH1, KRAS, NFKBIZ, VRK2, CCDC88C, DNMT3A, CCR8, OAS2, FRMD4B, ARMCX2
Column: NIHMS442948-supplement-5.xls-Early-Gene

Genes (59): HIF1A, ETS1, CREB1, STAT5A, TBX21, SUZ12, TLE5, STAT6, SMARCA4, IRF4, STAT1, NFKB1, NFIL3, FLI1, LRRFIP1, FOXJ2, RUNX1, NCOA3, TP53, TRIM28, MAX, IRF3, ETS2, IRF8, LEF1, MYC, CHD7, EZH1, POU2F2, ID2, IRF7, EGR1, CBFB, SMAD2, SP4, EGR2, FOXO1, BATF, BCL11B, SATB1, SAP18, SP1, CDC5L, PHF21A, IRF9, JUN, STAT5B, MAZ, ZEB2, NR3C1, STAT3, ZBTB14, TRIM24, STAT2, NMI, RELA, E2F4, IFI35, TFEB
Column: NIHMS442948-supplement-5.xls-Intermediate-TF

Genes (865): ITK, ITGA3, RRM2, B4GALT1, RELL1, ALCAM, IQGAP2, LRRC8C, IFIT1, MYL12B, GADD45A, RANBP10, TUBB6, MANF, SPIN4, CTSW, KLF6, SH2D3C, ACO2, EVI2B, TAPBPL, TMC6, SSBP2, CXCL10, CORO1B, NUCB2, CRLF2, QSER1, ETFB, MSL1, ELK3, CD27, EHD3, MLEC, TPM1, NOTCH1, RBM10, HIF1A, PIK3R1, PHLDB1, TMED3, CDC25B, S100A13, TMEM126A, PARP14, PLK2, PTRH2, NKG7, LAD1, NCKAP1, ARSA, MAPKBP1, ID1, CDS2, IL15RA, NUDT4, EMP1, SMAD7, FLT3LG, MAFF, NEK6, ADARB1, FASLG, CASP3, GRINA, REEP5, NHERF1, CPOX, GBP3, ETV6, MFSD6, ZFP36, IRF1, LIPA, SAMHD1, RETREG1, MRPL45, PGRMC1, KCTD17, CASP8, FAABTP, NOTCH2, GSN, CRADD, MRPL16, HSD11B1, MPHOSPH6, BBX, TRIM25, RORC, JUN, PLXNC1, DUSP10, PSME2, KLF10, ARHGDIG, ATP8A1, SSBP3, GPSM2, IRAG2, CLIC1, CHD7, VAV1, BCL3, RORA, MAP3K5, AFG2A, CHM, PSTPIP1, CAPG, ERCC5, TSPAN3, IFIT2, NIBAN1, DTWD1, ST8SIA4, FOXP1, SLC43A3, LTA, IRF6, STX7, RAB18, PICALM, EMB, ZFP36L2, AHCYL2, ITGB1, TAP1, RNF149, COX20, MYO10, TSPAN6, ABCD3, ZUP1, CDC26, DUSP6, CENPN, LIPG, TK1, SLK, PSMB8, ACSL6, CXCR3, KLF7, GMFG, LMNB1, CD28, IZUMO1R, UBLCP1, TNIP2, CTSS, DOP1B, TIAM1, GPX4, IL17A, CD247, CREM, ZBP1, H1-2, UBQLN1, SOCS2, IL17RA, SMAP2, P2RY14, PSMA4, AHNAK, GLRX, CD4, PLXND1, PTPN18, MIF4GD, MAP3K8, FAP, PLEKHF2, HACD1, LIF, FKBP1A, RHBDF1, GCC1, LSP1, TSPO, APOOL, CDK5R1, UBXN2A, KAT6B, IRAK1BP1, UBL4A, NUBP2, S100A6, NR1I4, POU2F2, SYP, GLIPR1, MGST2, PITPNC1, ECM1, PYHIN1, IL2, IRF9, RAB29, RUNX1, SESN2, SLC39A14, EIF4E3, ANTXR2, DNAJC15, PRNP, OXR1, MTSS1, CD86, SERPINB9, GM2A, GPR83, PDCD4, RGS19, MKNK2, AAK1, FLNB, ETS1, KRAS, SPSB1, SMPDL3A, SMC4, PARP12, CRIP1, PSMB9, CTSL, PYCARD, ZDHHC20, HPCAL1, EZR, ANGPTL2, GGT5, SOCS3, GSTM1, WFS1, THAP4, NFKBIZ, HMGCS1, LRR1, SKI, BCL2L11, CST7, EIF2AK2, PRICKLE1, ABCG2, TIMM8B, KLHDC2, STK17B, RIPK3, LRIG1, N4BP1, TMEM71, CREB3L2, CCR6, GBP6, KCTD12, HMGN3, TIMP1, TTC28, DAPP1, RRAD, IL6ST, FAM111A, KLRD1, ITM2A, STAT2, LARP1B, IFIH1, SKAP2, RXRA, LGALS1, BUB1, NMI, IER3, SIT1, COX17, CYB5A, PELI1, GIMAP4, SIK1, MBP, NDRG1, TNNT2, ANKRD44, ICAM1, TBCB, CMTM7, TBX21, IL2RA, NIPA2, KRTCAP2, IL9, LAG3, SP110, TGFBR1, TRAF6, NSG2, IFI35, ACTN1, RBPJ, TRIB2, B4GALNT1, TPST1, DZIP1, PTPRE, CD9, TLR1, KIF3B, RPP14, CCDC117, ACAT1, PLAGL1, RASA3, RIPK2, STAB1, CEP55, INPP4A, SWAP70, CASP1, TIMM22, DPCD, TNRC6A, TNNI1, IL3, NRARP, CELF2, DUSP2, EPHX1, INPP1, AHR, CAPN2, NR4A2, SDHD, TXK, ASNSD1, SKIL, STAMBPL1, YWHAB, PRKCQ, TG, CCDC50, ZNRF2, MITD1, TRAF1, ARHGEF10, TEX15, IL1R1, SERPINE2, GTF2IRD1, PHLPP1, TMEM38B, TNFRSF9, PLA2G12A, ELL2, BCL11B, CD3G, ULK2, SSBP1, PENK, CHCHD5, IGFBP4, ARMCX2, S1PR4, STAT1, GPR65, GALM, FURIN, PPP2R5A, FNDC3A, PACSIN1, EXTL3, FTH1, CYTH3, FBXO4, ZEB1, ACOT2, RBM43, HVCN1, DERL1, RIPK1, SELENOW, SLAIN1, TAF7, TNFSF9, ELOVL6, RASSF2, BIRC3, LRRC59, MCL1, NUF2, LRBA, HDAC7, ZYX, PSMB10, CDC50A, TEC, TNFRSF18, TXNDC17, PLSCR1, SAMSN1, EMP3, MBNL1, TRIM21, LDHB, ILF3, TNFRSF25, NCOA1, TRAT1, IRGM, KIFC3, PHF13, IL16, CCR8, APLP2, TNFRSF13C, AREG, MAPRE2, PRDM1, TACC2, C2CD2L, PGAP2, TMEM42, PARP9, NDRG3, TSPAN13, CNOT6L, CD2, CCL1, PHLDA1, MMD, CLPB, SEMA7A, PARP8, CD24, PTTG1IP, XRCC5, CD8B, INHBA, TOR1AIP2, CD274, DAZAP2, TNFAIP3, CTLA4, GOLM1, BCAP29, NFE2L2, DNMT3A, UIMC1, RCSD1, LPP, PDZK1IP1, ACSF3, HOOK2, FYB1, DOCK2, MRPL52, IKZF4, CASP6, PSMA7, RGS3, HOPX, LGALS3BP, SEC24D, CTTN, LGALS9, NINJ1, SYTL2, SMOX, PVR, INTS6L, ITPR1, LYSMD3, SLA, VAV3, MXI1, FXYD5, TRPS1, MCM4, SOX4, SOCS1, IFNG, TNFSF11, TXNDC16, ANP32A, PARP10, RABAC1, EPSTI1, IFITM2, SYNGR2, TRIM34, GEM, S100A10, TMBIM4, NDUFS8, SERTAD1, LGALS3, SESN3, SRPK2, HK1, NR4A1, GRIPAP1, BATF, DCPS, ACSL4, BIRC2, UBA1, PDGFB, SDCBP2, BCL6, GUSB, GLIPR2, NEK4, IL21, SEPTIN8, ACSL5, LYSMD2, CRTAM, RGS2, IRF7, KAT2B, TMED10, PDE8A, ARMCX4, UTRN, SYT11, HK2, SP4, BMAL1, IER5, BIN1, PLEC, JARID2, POGLUT2, HEMK1, CSF2, MMUT, TIPARP, LGMN, SPHK1, TRAM1, ARHGAP12, DCK, CD160, LRRFIP1, CD96, RNASEL, LPXN, SURF4, HDDC2, PTPRF, MRPL35, FAM76A, CCL3, TOX, SLC39A8, NCS1, TSC22D1, RGS1, EIF1AY, TWSG1, CSF1, DPP4, PLP2, TMX1, AKNA, IKBKE, TEX2, SERPINF1, ACVR2A, TTC39B, SATB1, GRN, KCTD10, CDK16, EVI2A, CLPP, PTPRS, CCL4, CISH, CEBPB, NFU1, ZNRF1, BMP2K, KCTD14, RERE, ADAM10, DNMT3B, PML, SULT2B1, LITAF, PLOD3, TXNRD1, ABCA1, TGM2, DST, RAP2B, FAS, ME2, CCR5, IFT57, ACP5, MAP4K3, RHOQ, NEFH, AQP3, COQ3, IRF2, XCL1, RCAN3, ENO3, CD74, PYCR1, RASGRP1, SH3BGRL, PXN, CD84, STAT4, PHACTR2, RAD51AP1, PERP, PLAAT3, IDI1, CTSZ, CHMP1B, NRIP1, PSMG4, PIM1, STAT5B, SLC1A4, RRAS2, ID2, CD83, UBIAD1, SLC29A3, INTS4, PPIC, SLC37A1, TSPAN5, LGALS7, UBA7, RAB20, GJA1, STK39, SH3KBP1, DAXX, LY6S, BID, SAP30, PTPRJ, ATP5IF1, TSC22D3, MLLT6, SMS, DHRS3, MTARC2, FLOT2, RILPL2, STAT3, ST6GALNAC6, NIBAN2, SS18, CTNNA1, PLOD2, MYO6, BPGM, ABLIM1, VMP1, GALC, CITED2, CD81, ECI2, SNX9, AGPAT3, YPEL5, NFKBIE, SACS, SGK1, PITPNM1, CSRP1, MAOA, IRF8, PHIP, MARCKSL1, CYFIP2, HIPK2, ANGPTL4, SEMA4A, RNFT1, BLCAP, CDK6, TMEM70, MYD88, IL4R, CMTM6, ZNF568, DUSP14, FOXO1, SEPTIN9, TLE5, PRKCA, CXCR4, SIDT1, SLAMF7, ACSBG1, MTA3, ARID5A, HERC4, EGLN3, TIMP2, TNK2, PTGER4, MADD, MBOAT1, PIWIL2, PLEKHO1, CDYL, PTP4A1, SRGN, SSX2IP, RIOX2, PSMG1, NPC1, RTP4, SMARCA2, STK4, TAX1BP3, IFNGR2, PMEPA1, ARHGAP18, SASH3, SNX11, GATB, IFI30, CPD, REL, TMEM109, CD47, STAMBP, CCNH, CALCRL, KDM2B, EXT1, MCOLN2, CTSB, DIP2B, TNFSF8, SLC25A30, ADH1A, IVD, ERGIC1, GALNT7, GBP2, CD3D, RNF19B, SYNE2, ATMIN, TNRC6B, GPR146, PLEKHA2, RMDN3, JUND, ARRB1, SLC25A19, ATP10A, MRPL13, VIM, DUSP1, PPP3CA, TNFRSF12A, GNPDA1, CD200, FLI1, FAM117B, SLC9B2, IL1RN, UTF1, HIVEP1, ECHDC1, SLC16A6, JMJD1C, RNF114, OAS2, ASS1, APIP, GADD45G, CHST15, CD5L, SEMA4D, FNBP1, WNK1, ASXL1, GATAD2B, OAS3, FRMD4B, TSR2, DOCK9, RAP1GDS1, TNFSF4, RALBP1, RAPGEF6, CASP4, SHISA5, IL2RB, SELENOP, DAP, GMFB, MYB, STK38, GEMIN6, RBPMS2, OXCT1, ESYT1, TK2, SLCO3A1, UGDH, NT5C3B, PTPN6, ERAP1, PIM2, FEZ2, PTPN1, MICAL1, TLE4, SEPTIN6, JAK3, FES, COTL1, HBEGF, GATA3, ALPK2, CYTH1, PKP4, WIPF1, SYTL3, RBMX, FLOT1, ZBTB32, ARHGEF3, CXCR5, UGCG, LAP3, GCH1, ADCY7, XDH, PIP4K2A, EEIG1, CRABP2, ID3, MGLL, TXNL1, TAPBP, JUNB, GIMAP7, LAMP2, DDR1, TNFAIP8, RGS16, GLOD4, SACK1G, DDIT4, ST3GAL1, NMT2, GPHN, ANXA3
Column: NIHMS442948-supplement-5.xls-Intermediate-Gene

Paper: PMC3637864 (part 1 of 2)
